Source: Rummagene, which extracts columns of genes from supplementary tables. Genes are given as human symbols even where the study used another organism, and not in the table's order.

Genes (49): CD3D HAVCR2 FOXP3 LAG3 CD86 CCR8 CCL2 HLA-DPB1 IL17A STIM1 STAT4 HLA-DQB1 STAT5B PRF1 NRP1 CD8B PTGS2 TNF CTLA4 HLA-DRA STAT6 KIR3DL2 NKG7 KIR2DL4 ITGAM KIR2DS4 FCGR3A STAT1 IRF5 MS4A4A ITGAX IL10 PDCD1 CCR7 VSIG4 KIR2DL3 CD19 STAT5A CX3CR1 IL13 CD1C TYROBP GNLY IL21 KIR3DL3 KIR3DL1 MS4A1 IFNG CD3E
Column: 41598_2025_Article_18515.nxml-Table_2-Description

Paper: PMC12426227
